Paper: PMC5026671
Gene lists read by software from the paper's tables and supplementary files (Rummagene). Names were converted to human gene symbols, whatever the organism studied; row order is not kept.

Column: JFRH-10-71.nxml--Unnamed_0
Caption: than that in other groups (p < 0.001), as presented in Figure 1 and **Table 4**  The genes expression of oocyte in control 1, control 2, and intervention groupsExistTransforming growth factorsβGDF9BMP15MitochondriaATPase6Anti/ Pro apoptoticNAIPTp53Cell cycle checkpoint markersBUB1MAD2L1CDC20MeiosisAURK CCDC25ACDC25BDNA repair markersATRATMBRCA1Reference geneB.actin
Genes (12): BMP15 ATR MAD2L1 BRCA1 CDC20 MT-ATP6 NAIP GDF9 ATM CDC25B CDC25A BUB1
